Paper: PMC11735109
Source: Rummagene, which extracts columns of genes from supplementary tables. Genes are given as human symbols even where the study used another organism, and not in the table's order.

Column: jci-135-171164-s200.pdf-3-Gene_name
Genes (22): CD47, CCN2, KRT13, CCL20, PTGS1, FOXA2, CCN1, WNT4, CD80, KRT80, GJB1, KAT14, SOX2, NLRP1, ALDH2, MT-CO2, STAT3, NOTCH1, DECR1, GLYR1, CD163, IL10

Column: jci-135-171164-s200.pdf-4-CD206
Genes (6): YAP1, CXCL3, CXCL2, CD86, CXCL5, CXCL10

Column: jci-135-171164-s202.xlsx-Fig_1-Unnamed_1
Genes (10): NOTCH1, SOX2, FOXA2, NUAK1, CCN1, ALDH2, CCN2, GJB1, FJX1, F3

Column: jci-135-171164-s202.xlsx-Fig_7-Unnamed_1
Genes (9): CXCL10, SOX2, ALDH2, CXCL3, FOXA2, CXCL5, CXCL2, GJB1, NOTCH1

Column: jci-135-171164-s202.xlsx-Fig_S4-Unnamed_1
Genes (29): CXCL5, CCL19, CXCL2, CXCL12, CCL20, CCL17, CCL8, CXCL11, PF4, CCL25, CCL21, CCL28, CCL5, CCL2, CCL1, CCL3, CXCL16, PPBP, CXCL1, XCL1, CXCL3, CXCL13, CCL27, CX3CL1, CCL22, CXCL10, CXCL9, CCL4, CCL7
